Paper: PMC9941237
Gene lists read by software from the paper's tables and supplementary files (Rummagene). Names were converted to human gene symbols, whatever the organism studied; row order is not kept.

Column: 12094_2022_2986_MOESM1_ESM.docx-1-Gene
Caption: Supplementary file1 (DOCX 110 KB)
Genes (50): ITM2A, CYRIA, LMO4, SLC67A1, ENDOG, TPD52L1, TLR4, TIMM22, NUCB2, COQ4, ARHGEF6, ITGA1, INPP1, VPS35L, FSCN1, SHTN1, SLC35A1, LY96, MSRB2, TNFRSF10B, CCDC88A, SERPINB2, ARL6IP1, DAAM1, CCDC28A, TRIB2, GNA14, UBE2L6, MS4A4A, ATG2B, AKAP12, NRBF2, DNAJB4, CD226, SAMSN1, ZNF22, TXK, RAB14, SLC35C1, ATP7B, CLIC2, IGFBP2, BMI1, RGS3, PLA2G4C, CEBPD, ZC3H14, IGSF6, BBS10, AUH
